Paper: PMC2911111
Source: Rummagene, which extracts columns of genes from supplementary tables. Genes are given as human symbols even where the study used another organism, and not in the table's order.

Column: gb-2010-11-6-r63-S3.XLS-Tabelle1-GeneSymbol
Caption: on amplicons and MALDI-TOF MS results for all samples see Additional files 2 and **3**  Additional file 3MassARRAY EpiTYPER results. EpiTYPER methylation ratios of individual CpG units in 46 amplicons covering 26 distinct genomic locations are given for all samples of different donors along with mean values for d7 macrophages (MAC), monocytes (MO), dendritic cells (DC) at day 7 or 51 h and data for unmethylated, 33%, 66% and 100% methylated control DNA. Amplicons were grouped according to their microarray results: MCIp different (regions were detected as differentially methylated between MAC and DC; 18 regions in total, three are marked as false positive in the microarray experiments), MCIp marginally different (one region), MCIp ND (one region - CCL17 promoter - that was not present on the array but represented a possible target; MCIp control (regions that were detected as equally methylated (or unmethylated) between MACs and DCs, 6 regions). For two additional regions (HLA-DPB/A1 and SLC7A8), none of the tested amplicons worked  Click here for file
Genes (22): TPP2, BACH2, SLC27A3, CLEC10A, MMP7, SPI1, DNASE1L3, STAT5A, TRIM15, MARF1, CD207, PLLP, MAPKAPK3, RAP1GAP, CBR3, P2RY6, ADPGK, CCL17, NDRG2, MIA, ZFP69, CHI3L1

Column: gb-2010-11-6-r63-S4.DOC-0-Gene
Caption: Preparation of cross-linked chromatin was performed as described previously [**4**]  Additional file 4Oligonucleotide sequences used for quantitative PCR, cloning, and electrophoretic mobility shift assay  Click here for file
Genes (11): CD207, CCL13, P2RY6, CLEC10A, USP20, GADD45G, DNASE1L3, HPRT1, SNRPN, GADD45B, GADD45A
